Gene lists read by software from the paper's tables and supplementary files (Rummagene). Names were converted to human gene symbols, whatever the organism studied; row order is not kept.

Genes (20): ABL1, AKT1, CAMK2A, CDK2, DYRK1A, DYRK2, FYN, LCK, LRRK2, MAP2K7, MARK4, PHKG1, PKN1, PRKACA, PTK2B, SGK1, SIK1, SRC, SYK, TTBK1
Column: ijms-22-09207.nxml--Protein
Caption: of them are involved in phosphorylation and/or dephosphorylation. Fifty-four of them are protein kinases (**Table 2**)  Overview of protein kinases interacting with tau protein and their roles in pathologyABL1AKT1BRSK (1, 2)CAMK2ACDK (1, 5)CDK2CSNK1 (A1, D)DYRK1ADYRK2FYNGSK3 (A, B)CHEK (1, 2)LCKLRRK2MAP2K7MAPK (1, 3, 8–14)MARK (1–3)MARK4PHKG1PKN1PRKACAPRKC (A, B, E, G, I, Z)PTK2BRPS6K (A1, A3, A5, B1)SGK1SIK1SRCSRPK (1, 2)SYKTTBK1

Paper: PMC8431036
